Paper: PMC4622588
Source: Rummagene, which extracts columns of genes from supplementary tables. Genes are given as human symbols even where the study used another organism, and not in the table's order.

Column: kepi-10-08-1061174.nxml--Unnamed_7
Caption: 5% FDR and 10% family-wise error rate (FWER), when all samples were analyzed simultaneously (**Table 1**)  Differentially methylated regions identified by Bump Hunter analysisNearest GeneTTC40EXT1TTC3LRRTM4DIP2CKCNJ2-AS1GSNEGFEM1PHLA-DOBTRIM58EBF1RPLP1DLGAP2PCDH10RUFY1ARHGAP42SOD2TSPEARBATFFAM24BBEAN1EIF4ESGSM1TIMP2GPAMZNF300CSGALNACT1
Genes (25): ARHGAP42, BATF, BEAN1, CFAP46, CSGALNACT1, DIP2C, DLGAP2, EBF1, EIF4E, EXT1, FAM24B, GPAM, GSN, HLA-DOB, LRRTM4, PCDH10, RPLP1, RUFY1, SGSM1, SOD2, TIMP2, TRIM58, TSPEAR, TTC3, ZNF300
